Paper: PMC13778178
Source: Rummagene, which extracts columns of genes from supplementary tables. Genes are given as human symbols even where the study used another organism, and not in the table's order.

Column: Table6.xlsx-Sheet1-Compound_target
Genes (677): ABCB1 ABCC1 ABCC8 ABCC9 ABCG2 ABL1 ACE ACE2 ACHE ACP1 ACVRL1 ADA ADAM10 ADAM17 ADAM33 ADAM9 ADAMTS5 ADK ADORA1 ADORA2A ADORA2B ADORA3 ADRA1A ADRA1B ADRA1D ADRA2A ADRA2B ADRA2C ADRB2 ADRB3 AGTR1 AHCY AHR AKR1A1 AKR1B1 AKR1B10 AKR1C1 AKR1C2 AKR1C3 AKR1C4 AKT1 ALDH2 ALDH3A1 ALK ALOX12 ALOX15 ALOX5 ALOX5AP ALPL AMPD2 AMPD3 APEX1 APP AR ARG1 ATP1A1 ATP4B AURKA AURKB AVPR1A AVPR2 AXL BACE1 BACE2 BCHE BCL2 BCL2A1 BCL2L1 BDKRB2 BIRC2 BMP1 BRAF BRD2 BRD3 BRD4 BRS3 BTK CA1 CA12 CA13 CA14 CA2 CA3 CA4 CA5A CA5B CA6 CA7 CA9 CACNA2D1 CALCRL CAMK2B CAMK2D CAPN1 CASP1 CASP2 CASP3 CASP6 CASP7 CASP8 CASR CBR1 CCKBR CCNB3 CCNC CCND1 CCND3 CCNE2 CCR1 CCR2 CCR3 CD38 CD81 CDA CDC25A CDC25B CDC42BPA CDC45 CDK1 CDK2 CDK5 CDK5R1 CDK6 CDK8 CDK9 CEL CES2 CFD CHEK1 CHRM2 CHRNA7 CLK1 CLK2 CLK3 CLK4 CMA1 CNR1 CNR2 COMT CPA1 CPB1 CPT1A CPT1B CREBBP CRHR1 CSF1R CSNK1A1 CSNK1G1 CSNK2A1 CTRC CTSA CTSB CTSD CTSG CTSK CTSL CTSS CX3CR1 CXCR1 CXCR2 CYP11B1 CYP11B2 CYP17A1 CYP19A1 CYP1A2 CYP1B1 CYP26A1 CYP26B1 CYP2C19 CYP2C9 CYP2D6 CYP3A4 CYP51A1 DAGLA DAO DAPK1 DDR2 DGAT1 DHFR DHODH DNM1 DNMT1 DPP4 DRD1 DRD2 DRD3 DRD4 DTYMK DUSP3 DUT DYRK1A DYRK1B ECE1 EDNRA EDNRB EEF2K EGFR EGLN1 EHMT2 EIF2AK2 EIF4H ELANE ENPP2 EPAS1 EPHA3 EPHB2 EPHB4 EPHX1 EPHX2 ERBB2 ERCC5 ERN1 ESR1 ESR2 ESRRA EZH2 EZR F10 F2 F2R F9 FAAH FABP1 FABP2 FABP3 FABP4 FABP5 FASN FCER2 FDFT1 FEN1 FFAR1 FFAR4 FGFR1 FGR FKBP1A FLT1 FLT3 FLT4 FNTA FOLH1 FUCA1 FUT4 FUT7 FYN G6PD GAA GABBR1 GABRA1 GABRA2 GABRB3 GAPDH GBA1 GCG GCGR GCK GGH GHSR GIPR GLO1 GLP1R GLRA1 GLRA2 GLUL GPBAR1 GPR35 GRIK1 GRIK2 GRIN1 GRK1 GRM2 GRM5 GSK3A GSK3B GSR GSTK1 GSTP1 GUSB GYS1 HAO1 HCAR2 HCK HCRTR1 HCRTR2 HDAC1 HDAC10 HDAC11 HDAC2 HDAC3 HDAC4 HDAC5 HDAC6 HDAC7 HDAC8 HDAC9 HEXA HEXB HIF1A HK1 HK2 HMGCR HNF4A HPGDS HPRT1 HRAS HRH3 HRH4 HSD11B1 HSD11B2 HSD17B1 HSD17B14 HSD17B2 HSD17B3 HSF1 HSP90AA1 HSP90AB1 HSP90B1 HSPA1A HSPA5 HSPA8 HTR1A HTR1B HTR2A HTR2B HTR2C HTR6 HTR7 IDH1 IDO1 IGF1R IKBKB IKBKE IL2 IL6 IMPDH1 IMPDH2 INSR IRAK4 ITGA2B ITGAL ITGAV ITGB1 ITGB5 ITGB7 JAK1 JAK2 JAK3 JUN KCNA5 KCNB1 KCNH2 KCNK3 KCNMA1 KDM1A KDM2A KDM4E KDM5A KDM5C KDM6B KDR KEAP1 KIF11 KIT KLK1 KLK2 LCK LDHA LGALS3 LGALS7 LGALS9 LIMK1 LIMK2 LIPC LIPG LNPEP LPAR1 LPAR3 LRRK2 LTA4H LTB4R LYN LYPLA1 LYPLA2 MANBA MAOA MAOB MAP2 MAP2K1 MAP2K2 MAP3K14 MAP3K7 MAP3K8 MAPK1 MAPK10 MAPK14 MAPK3 MAPK8 MAPK9 MAPKAPK2 MAPKAPK5 MAPT MCL1 MDM2 MERTK MET MGLL MGMT MIF MKNK1 MKNK2 MLNR MME MMEL1 MMP1 MMP10 MMP12 MMP13 MMP14 MMP15 MMP16 MMP2 MMP25 MMP26 MMP3 MMP7 MMP8 MMP9 MPG MPO MTOR MYLK NCOR2 NEK2 NEK6 NEU4 NMUR2 NOS2 NOX4 NPC1L1 NQO2 NR1H2 NR1H3 NR1H4 NR1I2 NR1I3 NR3C1 NR3C2 NT5E NTRK1 NTSR1 NUAK1 ODC1 OGA OPRD1 OPRK1 OPRM1 OXER1 OXTR P2RX3 P2RX7 P2RY12 PABPC1 PAK1 PARP1 PARP3 PDE10A PDE1B PDE2A PDE3A PDE3B PDE4A PDE4B PDE4C PDE4D PDE5A PDE6D PDE9A PDF PDGFRA PDGFRB PDK1 PDPK1 PER2 PFKFB3 PGD PGGT1B PGR PHF8 PI4KB PIK3C3 PIK3CA PIK3CB PIK3CD PIK3CG PIK3R1 PIM1 PIM2 PIN1 PKN1 PLA2G1B PLA2G2A PLA2G4A PLA2G4B PLA2G6 PLA2G7 PLAT PLG PLK1 PLK4 PNP POLA1 POLB PPARA PPARD PPARG PPM1A PPM1B PPP1CC PPP5C PRCP PREP PRF1 PRKACA PRKAG1 PRKCA PRKCB PRKCD PRKCE PRKCG PRKCH PRKCZ PRKDC PRSS1 PSEN2 PTAFR PTGDR PTGDR2 PTGER1 PTGER2 PTGER3 PTGER4 PTGES PTGFR PTGIR PTGS1 PTGS2 PTK2 PTK2B PTPN1 PTPN11 PTPN2 PTPN22 PTPN6 PTPN7 PTPRF PYGL PYGM QPCT QPCTL QRFPR RAF1 RARB RARG RBP4 RELA REN RET ROCK1 ROCK2 RORA RORB RORC ROS1 RPS6KA1 RPS6KA3 RXRA RXRB RXRG S1PR1 S1PR2 S1PR4 SAE1 SCD SCN9A SERPINA6 SERPINE1 SGK1 SHBG SIGMAR1 SIRT1 SIRT2 SLC15A1 SLC16A1 SLC18A3 SLC22A1 SLC22A12 SLC22A6 SLC28A2 SLC28A3 SLC29A1 SLC2A1 SLC37A4 SLC5A1 SLC5A11 SLC5A2 SLC5A4 SLC6A2 SLC6A3 SLC6A4 SMO SMYD2 SOAT1 SOAT2 SORD SPHK1 SPHK2 SQLE SRC SRD5A1 SREBF2 SSTR5 ST3GAL3 ST6GAL1 STAT1 STAT3 STS SUV39H1 SYK TAAR1 TAB1 TACR2 TAS2R31 TBXA2R TBXAS1 TDP1 TEK TERT TGFBR1 TGFBR2 TGM2 THRA THRB TK1 TLR7 TLR8 TLR9 TNF TNK2 TNKS TNKS2 TNNC1 TOP1 TOP2A TP53 TREH TRPA1 TRPM8 TRPV1 TRPV4 TTL TTR TUBB1 TUBB3 TYK2 TYMP TYMS TYR TYRO3 UGT2B7 VAV1 VCP VDR VHL WEE1 XDH XIAP YES1

Column: Table7.xlsx-Sheet1-Disease_target
Genes (1972): A2M AARS1 AARS2 ABCA1 ABCA3 ABCA4 ABCB1 ABCB11 ABCB4 ABCC1 ABCC2 ABCC6 ABCC8 ABCC9 ABCD1 ABCD4 ABCG2 ABCG5 ABCG8 ABHD12 ABL1 ACAD9 ACADM ACADS ACADSB ACADVL ACAN ACAT1 ACE ACE2 ACHE ACO2 ACOT7 ACOX1 ACP1 ACTA1 ACTA2 ACTB ACTC1 ACTG1 ACTN2 ACTN4 ACVR1 ACVR1B ACVR2A ACVR2B ACVRL1 ADA ADA2 ADAMTS13 ADAMTS2 ADAMTS9 ADAR ADCY10 ADCY5 ADGRV1 ADIPOQ ADIPOR1 ADIPOR2 ADRA2A ADRA2B ADRB1 ADRB2 ADRB3 AFG3L2 AGER AGK AGL AGO2 AGPAT2 AGPS AGRN AGT AGTR1 AGTR2 AGXT AHI1 AHSG AICDA AIFM1 AIP AIRE AKR1B1 AKR1D1 AKT1 AKT2 AKT3 ALB ALDH18A1 ALDH2 ALDH4A1 ALDH7A1 ALG1 ALG11 ALG12 ALG13 ALG2 ALG3 ALG6 ALG8 ALG9 ALK ALMS1 ALOX12 ALOX12B ALPL ALPP ALS2 ALX4 AMACR AMBP AMH AMHR2 AMN AMPD2 ANGPT1 ANGPT2 ANGPTL3 ANK1 ANK2 ANKH ANKRD26 ANXA5 AOC3 AP2M1 AP3B1 APC APOA1 APOA2 APOA4 APOA5 APOB APOC2 APOC3 APOE APOH APP APPL1 APTX AQP2 AR ARG1 ARID1A ARL6 ARRB2 ARSA ARSB ARX ASAH1 ASS1 ASTN2 ATF2 ATF6 ATIC ATL1 ATL3 ATM ATP10A ATP11A ATP13A2 ATP1A1 ATP1A2 ATP1A3 ATP2A2 ATP2B2 ATP5F1A ATP6AP1 ATP6AP2 ATP6V0A2 ATP6V1A ATP6V1B1 ATP6V1E1 ATP7A ATP7B ATP8A1 ATP8A2 ATP8B1 ATP8B2 ATR ATRX ATXN1 ATXN10 ATXN2 ATXN3 ATXN7 AUH AURKAIP1 AVP AVPR2 AXDND1 AXIN2 B2M B3GALNT2 B3GALT6 B3GAT3 B4GALT1 B4GALT7 B4GAT1 B9D1 B9D2 BAD BAG3 BAIAP2L1 BAP1 BAX BBS1 BBS10 BBS12 BBS2 BBS4 BBS7 BBS9 BCHE BCKDHA BCKDHB BCL11A BCL2 BCL2L1 BCL2L11 BCOR BCS1L BDNF BEST1 BGLAP BICD2 BIN1 BIRC2 BLK BLM BMP1 BMP2 BMP4 BMP6 BMP7 BMPR1A BMPR1B BMPR2 BPNT2 BRAF BRCA1 BRCA2 BRIP1 BSCL2 BSND BTK C11orf65 C12orf43 C1R C1S C2 C3 C4A CA2 CACNA1A CACNA1B CACNA1C CACNA1D CACNA1E CACNA1F CACNA1G CACNA1H CACNA1S CACNA2D1 CACNB2 CAD CALCA CALM1 CALM2 CALM3 CALR CAMK1D CAMK2G CAPN1 CAPN10 CAPN3 CARD14 CARS2 CASK CASP1 CASP10 CASP2 CASP3 CASP8 CASP9 CASQ2 CASR CAT CAV1 CAV3 CAVIN1 CBL CBS CC2D2A CCK CCL11 CCL2 CCL3 CCL5 CCM2 CCN2 CCND1 CCR2 CCR5 CD209 CD27 CD274 CD28 CD36 CD38 CD4 CD40 CD40LG CD44 CD46 CD69 CD79A CD8A CDAN1 CDC73 CDH1 CDH2 CDH23 CDK1 CDK2 CDK4 CDK5 CDK6 CDKAL1 CDKL5 CDKN1A CDKN1B CDKN1C CDKN2A CDKN2B CDKN3 CDX2 CEBPA CEL CELA2A CELA2B CELSR2 CEP290 CEP57 CERKL CES1 CETP CFAP418 CFAP74 CFB CFH CFI CFL2 CFTR CHAT CHCHD10 CHD5 CHD7 CHEK1 CHEK2 CHKB CHRNA1 CHRNB2 CHRND CHRNE CHRNG CHST14 CHST6 CHUK CIB2 CIDEC CIITA CISD2 CITED2 CKM CLCN1 CLCN2 CLCN5 CLCN7 CLCNKA CLCNKB CLEC12A CLEC16A CLEC7A CLN3 CLN5 CLN6 CLPB CLRN1 CNBP CNGA1 CNGA3 CNGB1 CNP CNR1 CNR2 CNTN2 CNTNAP2 COASY COG1 COG2 COG4 COG5 COG6 COG7 COG8 COL10A1 COL11A1 COL11A2 COL13A1 COL17A1 COL18A1 COL1A1 COL1A2 COL2A1 COL3A1 COL4A1 COL4A2 COL4A3 COL4A4 COL4A5 COL5A1 COL5A2 COL6A1 COL6A2 COL6A3 COL7A1 COL8A2 COL9A1 COL9A2 COL9A3 COMP COMT COQ2 COQ8A COX10 COX15 COX5A CP CPE CPLANE1 CPS1 CPT1A CPT1B CPT2 CR2 CRB1 CRB2 CREB1 CREBBP CRH CRP CRPPA CRTAP CRX CRYAB CSF1 CSF1R CSF2 CSF3 CSNK2A1 CST3 CTLA4 CTNNA1 CTNNB1 CTNS CTSA CTSB CTSD CTSF CTSK CUBN CUL3 CUL4B CXCL10 CXCL12 CXCL8 CXCR2 CXCR4 CYB5A CYB5R3 CYBA CYBB CYCS CYP11A1 CYP11B1 CYP11B2 CYP17A1 CYP19A1 CYP1A1 CYP1A2 CYP1B1 CYP21A2 CYP24A1 CYP27A1 CYP27B1 CYP2B6 CYP2C19 CYP2C9 CYP2D6 CYP2E1 CYP2R1 CYP3A4 D2HGDH DAG1 DARS2 DBT DCAF17 DCTN1 DDB2 DDC DDI2 DDOST DDR2 DDX3X DES DFFA DFFB DGAT1 DGAT2 DGKE DGUOK DHCR7 DHDDS DHRS3 DHTKD1 DICER1 DIO2 DISP3 DLD DLG4 DMD DMPK DMXL2 DNA2 DNAH8 DNAJB2 DNAJB6 DNAJC16 DNAJC19 DNAJC3 DNAJC5 DNAJC6 DNM1L DNM2 DNMT1 DNMT3A DNMT3B DOCK8 DOLK DPAGT1 DPM1 DPM2 DPM3 DPP4 DRD2 DSC2 DSG2 DSP DST DVL1 DYNC1H1 DYNC2H1 DYNC2LI1 DYSF EBP EDA EDAR EDN1 EDN3 EDNRA EDNRB EEF2 EFEMP2 EFTUD2 EGF EGFR EGLN1 EGR2 EIF2AK2 EIF2AK3 EIF2AK4 EIF2B1 EIF2B2 EIF2S1 EIF2S3 ELAC2 ELANE ELN ELP1 EMD ENG ENO2 ENPP1 EP300 EPAS1 EPCAM EPHB4 EPHX2 EPM2A EPO EPOR ERBB2 ERBB3 ERBB4 ERCC1 ERCC2 ERCC3 ERCC4 ERCC5 ERCC6 ERCC8 ESR1 ESR2 ETFA ETFB ETFDH EVC2 EXOSC3 EXT1 EXT2 EYA1 EYS EZH2 F10 F12 F2 F2RL1 F3 F5 F7 F8 F9 FA2H FABP2 FABP4 FADS1 FAH FANCC FANCD2 FARS2 FAS FASLG FASN FASTKD2 FAT4 FBLN5 FBN1 FBN2 FBXO2 FBXO38 FBXO42 FBXO44 FBXO6 FDX2 FERMT3 FGA FGB FGD4 FGF2 FGF21 FGF23 FGF3 FGF8 FGFR1 FGFR2 FGFR3 FH FHAD1 FHL1 FIG4 FKBP10 FKRP FKTN FLCN FLG FLNA FLNB FLNC FLT1 FLT3 FLT4 FMR1 FN1 FNDC5 FOS FOXA2 FOXC1 FOXE3 FOXL2 FOXO1 FOXO3 FOXP3 FOXRED1 FREM1 FREM2 FTH1 FTL FTO FURIN FUS FUT2 FXN FXYD2 G6PC1 G6PC2 G6PC3 G6PD GAA GABBR1 GABRA1 GABRD GABRG2 GAD1 GAD2 GAL GALC GALK1 GALNS GALNT2 GAMT GANAB GAPDH GARS1 GATA1 GATA2 GATA3 GATA4 GATA6 GBA1 GBA2 GBE1 GC GCDH GCG GCGR GCH1 GCK GCKR GCM2 GDAP1 GDF15 GDF2 GDF5 GFAP GFI1 GFM1 GFPT1 GGT1 GH1 GHR GHRHR GHRL GIGYF2 GIP GJA1 GJB1 GJB2 GJB6 GJC2 GLA GLB1 GLI1 GLI2 GLI3 GLIS3 GLP1R GLUD1 GM2A GMPPB GNA11 GNAQ GNAS GNB3 GNE GNPAT GNPTAB GNS GOSR2 GOT2 GP1BA GP6 GPAT3 GPC3 GPD2 GPHN GPIHBP1 GPR153 GPR157 GPT GPT2 GPX1 GRB2 GREM1 GRHPR GRIA2 GRIA3 GRID2 GRIN1 GRIN2A GRIN2B GRN GSK3B GSN GSR GSTM1 GSTP1 GUCY2D GUSB GYG1 GYS1 GYS2 H6PD HADH HADHA HADHB HAMP HARS1 HARS2 HAVCR2 HBA1 HBA2 HBB HCFC1 HCN4 HDAC1 HDAC2 HDAC4 HERC2 HES2 HES4 HEXA HEXB HFE HGF HGSNAT HHEX HIF1A HJV HK1 HK2 HLA-A HLA-B HLA-C HLA-DPB1 HLA-DQA1 HLA-DQB1 HLA-DRB1 HLA-G HMGA1 HMGA2 HMGB1 HMGCR HMGCS2 HMOX1 HNF1A HNF1B HNF4A HNRNPA1 HNRNPA2B1 HNRNPDL HOGA1 HOXD13 HP HPD HPS5 HRAS HSD11B1 HSD11B2 HSD17B10 HSD17B4 HSD3B2 HSP90AA1 HSPA4 HSPA5 HSPA8 HSPB1 HSPB3 HSPB8 HSPD1 HSPG2 HTR2A HTRA1 HTRA2 HTT HUWE1 HYAL1 IAPP ICAM1 IDE IDH1 IDH2 IDS IDUA IER3IP1 IFIH1 IFNA1 IFNA2 IFNAR1 IFNAR2 IFNB1 IFNG IFT140 IFT172 IFT80 IGF1 IGF1R IGF2 IGF2BP2 IGF2R IGFBP1 IGFBP2 IGFBP3 IGHMBP2 IHH IKBKB IKBKG IL10 IL12B IL13 IL15 IL17A IL18 IL1A IL1B IL1R1 IL1R2 IL1RN IL2 IL2RA IL2RB IL2RG IL4 IL4R IL5 IL6 IL6R IL6ST IL7 IL7R IMPG2 INF2 INPPL1 INS INS-IGF2 INSR INVS IRF3 IRS1 IRS2 ITCH ITGA2 ITGA2B ITGA4 ITGAM ITGB1 ITGB2 ITGB3 ITGB4 ITPR1 ITPR2 ITPR3 IVD JAG1 JAK1 JAK2 JAK3 JAZF1 JPH2 JUN JUP KANK1 KARS1 KAT6B KCNA1 KCNA2 KCNAB2 KCND2 KCND3 KCNE1 KCNE2 KCNH2 KCNJ1 KCNJ10 KCNJ11 KCNJ2 KCNJ5 KCNMA1 KCNQ1 KCNQ2 KCNQ3 KCTD7 KDM5C KDM6A KDR KIF1A KIF1B KIF1C KIF23 KIF5A KIF7 KIT KITLG KLF1 KLF11 KLHL17 KLHL3 KMT2A KMT2C KMT2D KNG1 KRAS KRT1 KRT14 KRT17 KRT18 KRT5 KRT7 L1CAM L2HGDH LAMA2 LAMA3 LAMB2 LAMB3 LAMC2 LAMP2 LARGE1 LARS2 LBR LCAT LCK LCN2 LDLR LDLRAP1 LEP LEPR LHCGR LIFR LIG4 LIMS2 LIPA LIPC LIPE LIPF LIPG LITAF LMBRD1 LMNA LMNB1 LMNB2 LOX LPA LPIN1 LPL LRAT LRBA LRP1 LRP2 LRP4 LRP5 LRP6 LRPPRC LRRC38 LRRK2 LRSAM1 LTA LTBP4 LYST LYZ LZTR1 MAF MAFA MAGI2 MAN1B1 MAN2B1 MANF MAOA MAP2K1 MAP2K2 MAP4K2 MAPK1 MAPK10 MAPK14 MAPK3 MAPK8 MAPK8IP1 MAPT MARS1 MASP2 MATN3 MATR3 MBL2 MBTPS2 MC1R MC4R MCCC2 MCFD2 MCL1 MCOLN1 MDM2 MECP2 MED12 MED25 MEF2C MEFV MEGF6 MEGF8 MEN1 MERTK MESP2 MET MFN2 MFSD8 MGAM MGAT2 MGLL MIA3 MIB2 MIF MIIP MITF MKS1 MLH1 MLH3 MLXIPL MMAA MMAB MMACHC MMADHC MME MMP1 MMP13 MMP14 MMP2 MMP23B MMP3 MMP9 MMUT MNX1 MOCOS MOCS1 MOCS2 MOGAT1 MOGAT2 MOGS MORC2 MPDU1 MPI MPL MPO MPV17 MPZ MRC2 MRPL20 MSH2 MSH6 MSX2 MT-ATP6 MT-CO1 MT-CO2 MT-CO3 MT-ND1 MT-ND2 MT-ND4 MT-ND5 MTHFR MTM1 MTMR2 MTNR1B MTOR MTR MTRFR MTRR MTTP MUC1 MUTYH MVK MYBPC1 MYBPC3 MYC MYCN MYD88 MYH11 MYH14 MYH2 MYH3 MYH6 MYH7 MYH9 MYL2 MYLK MYO5A MYO5B MYO6 MYO7A NADK NAGA NAGLU NAGS NAMPT NARS2 NAT2 NBAS NBN NBPF1 NCAPH2 NCF1 NCF2 NCF4 NCOA1 NDE1 NDRG1 NDUFAF2 NDUFAF5 NDUFS1 NDUFS2 NDUFS4 NDUFS7 NDUFS8 NDUFV1 NDUFV2 NEB NECAP2 NEFH NEFL NEK8 NEU1 NEUROD1 NEUROG3 NF1 NF2 NFE2L2 NFIX NFKB1 NFKB2 NFKBIA NGF NHERF1 NHLRC1 NKX2-2 NKX2-5 NKX6-2 NLRP12 NLRP3 NOC2L NOD2 NOG NOS1 NOS2 NOS3 NOTCH1 NOTCH2 NOTCH3 NOX4 NPC1 NPC2 NPHP1 NPHP3 NPHP4 NPHS1 NPHS2 NPPA NPPB NPR2 NPY NQO1 NR0B1 NR0B2 NR1H2 NR1H4 NR2E3 NR2F2 NR3C1 NR3C2 NR4A2 NRAS NRG1 NRP1 NRXN1 NSD1 NTRK1 NTRK2 NUS1 OAS1 OBSL1 OCA2 OCRL OFD1 OGG1 OPA1 OPA3 OPRM1 OPTN ORAI1 OTOF OTULIN OTX2 OXTR P3H1 P4HB PAH PAK2 PALB2 PANK2 PAPSS2 PARK7 PARP1 PAX2 PAX3 PAX4 PAX6 PAX8 PBX1 PC PCARE PCBD1 PCCB PCDH15 PCK1 PCK2 PCNA PCNT PCSK1 PCSK2 PCSK9 PCYT1A PDCD1 PDE3B PDE4D PDE6A PDE6B PDGFB PDGFRA PDGFRB PDHA1 PDP1 PDSS2 PDX1 PDZD7 PERM1 PEX1 PEX12 PEX2 PEX5 PEX6 PEX7 PFKM PGAM2 PGF PGK1 PGM1 PGR PHGDH PHKA2 PHKG2 PHOX2B PHYH PIEZO2 PIGA PIGL PIGN PIGO PIGT PIGV PIGW PIK3C2A PIK3C3 PIK3CA PIK3CB PIK3CD PIK3CG PIK3R1 PIK3R2 PINK1 PIP5K1C PITX2 PKD1 PKD2 PKLR PKM PKP2 PLA2G2A PLA2G4A PLA2G6 PLA2G7 PLAGL1 PLAT PLAU PLAUR PLB1 PLCB1 PLCB2 PLCB4 PLCE1 PLCG1 PLCG2 PLCH2 PLD3 PLEC PLG PLIN1 PLIN4 PLOD1 PLOD2 PLP1 PLSCR3 PLTP PMM2 PMP22 PMPCA PMS2 PNKP PNLIP PNLIPRP1 PNLIPRP2 PNPLA2 PNPLA3 PNPLA4 PNPLA6 POLD1 POLE POLG POLG2 POLH POLR3A POLR3B POMC POMGNT1 POMGNT2 POMK POMT1 POMT2 PON1 PON2 POR POU3F4 POU5F1 PPARA PPARD PPARG PPARGC1A PPIB PPP1CB PPP1R3A PPP2R1A PPP2R2B PPT1 PRDM5 PRF1 PRICKLE2 PRKAA1 PRKAA2 PRKACA PRKAG2 PRKAR1A PRKCA PRKCB PRKCD PRKCG PRKCZ PRKD1 PRKDC PRKG1 PRKN PRL PRMT7 PRNP PRODH PROKR2 PROM1 PROP1 PRPF31 PRPF8 PRPH2 PRPS1 PRRT2 PRSS1 PRX PSAP PSAT1 PSEN1 PSEN2 PSMA3 PSMB8 PSMB9 PTCH1 PTDSS1 PTEN PTF1A PTGS1 PTGS2 PTH PTH1R PTHLH PTK2 PTK2B PTPN1 PTPN11 PTPN2 PTPN22 PTPN3 PTPN6 PTPRC PTPRD PTPRF PTPRN PTPRN2 PTPRO PTPRZ2 PTS PYCR1 PYGL PYGM RAB27A RAB3GAP2 RAB7A RAC1 RAD50 RAD51 RAF1 RAG1 RAG2 RANBP2 RAPSN RARRES2 RARS2 RASA1 RASA2 RASGRP1 RASGRP2 RB1 RBCK1 RBP4 RBP7 RBPJ RBPJL RDH12 RECQL4 REEP1 RELA RELN REN RET RETN RETREG1 RFC2 RFT1 RFX6 RFXANK RHEB RHO RHOA RIF1 RIGI RNASEH2B RNF213 ROBO2 ROR2 RPE65 RPGR RPGRIP1L RPS6KB1 RRAD RRM2B RS1 RTEL1 RUNX1 RUNX2 RXYLT1 RYR1 RYR2 S100B SACS SAG SAMHD1 SBF1 SBF2 SCARB1 SCARB2 SCN10A SCN11A SCN1A SCN1B SCN2A SCN2B SCN4A SCN5A SCN8A SCN9A SCNN1A SCNN1B SCNN1G SCO2 SCP2 SDHA SDHAF1 SDHAF2 SDHB SDHC SDHD SEC23B SEC63 SELE SELENON SELL SELP SEPSECS SERPINA1 SERPINB2 SERPINC1 SERPINE1 SERPINF1 SERPINF2 SERPING1 SERPINH1 SETD2 SETX SFTPC SGCA SGCB SGCD SGCG SGK1 SGSH SH2B3 SH3TC2 SHBG SHC1 SHH SI SIGMAR1 SIRT1 SIRT2 SIX3 SIX5 SKIC2 SLC10A2 SLC11A2 SLC12A1 SLC12A3 SLC12A6 SLC16A1 SLC17A5 SLC18A2 SLC19A1 SLC19A2 SLC19A3 SLC1A2 SLC1A3 SLC20A2 SLC22A2 SLC22A5 SLC24A1 SLC25A1 SLC25A13 SLC25A33 SLC25A4 SLC25A46 SLC26A1 SLC26A2 SLC26A4 SLC27A1 SLC29A3 SLC2A1 SLC2A10 SLC2A2 SLC2A3 SLC2A4 SLC2A7 SLC2A9 SLC30A10 SLC30A8 SLC34A1 SLC35A1 SLC35A2 SLC35C1 SLC35E2B SLC37A4 SLC39A13 SLC39A4 SLC40A1 SLC45A2 SLC4A1 SLC52A2 SLC5A1 SLC5A2 SLC5A7 SLC6A3 SLC6A4 SLC9A1 SLC9A6 SLCO1B1 SLCO1B3 SMAD2 SMAD3 SMAD4 SMAD6 SMAD9 SMARCA2 SMARCA4 SMARCAL1 SMARCB1 SMC1A SMCHD1 SMN1 SMN2 SMPD1 SNAI2 SNAP25 SNCA SNRNP200 SOAT1 SOCS1 SOCS3 SOD1 SOD2 SORD SOS1 SOS2 SOX10 SOX2 SOX9 SP1 SP7 SPARC SPAST SPEN SPG11 SPG7 SPINK1 SPINK5 SPINT2 SPOP SPP1 SPRED1 SPSB1 SPTA1 SPTAN1 SPTB SPTBN2 SPTLC1 SPTLC2 SQSTM1 SRARP SRC SRD5A2 SRD5A3 SREBF1 SREBF2 SST SSTR2 SSU72 ST3GAL4 STAR STAT1 STAT2 STAT3 STAT5A STAT5B STIM1 STK11 STT3A STT3B STUB1 STX16 STX1B STXBP2 SUFU SUMF1 SUMO4 SUN1 SUN2 SUOX SURF1 SYK SYNE1 SYNE2 TAB2 TAFAZZIN TAP1 TAP2 TARDBP TAT TBC1D4 TBK1 TBP TBX5 TCAP TCF4 TCF7L2 TCIRG1 TCN2 TCTN1 TCTN2 TECPR2 TEK TERT TET2 TF TFAP2A TFAP2B TFG TFR2 TFRC TG TGFA TGFB1 TGFB2 TGFB3 TGFBI TGFBR1 TGFBR2 TGIF1 TGM1 TGM2 TH THADA THBD THBS1 THBS2 TIMP1 TIMP2 TIMP3 TINF2 TK2 TKT TLR2 TLR3 TLR4 TMEM165 TMEM216 TMEM231 TMEM43 TMEM67 TMEM70 TMPO TMPRSS2 TNF TNFRSF11A TNFRSF11B TNFRSF13B TNFRSF1A TNFRSF1B TNFSF10 TNFSF11 TNNI2 TNNI3 TNNT1 TNNT2 TNNT3 TNXB TOE1 TOP2A TOR1AIP1 TP53 TP63 TPM2 TPM3 TPO TPP1 TRAF2 TRAF3 TRAF6 TRAPPC11 TRDN TREM2 TREX1 TRIM2 TRIM32 TRIP11 TRMT10A TRMU TRPC3 TRPC6 TRPM1 TRPM4 TRPS1 TRPV3 TRPV4 TSC1 TSC2 TSEN2 TSFM TSPAN1 TSPEAR TTBK2 TTC19 TTC8 TTN TTR TUBA1A TUBB3 TUG1 TULP1 TWIST1 TWIST2 TWNK TYK2 TYMP TYR TYRP1 UBA1 UBE3A UBQLN2 UCP1 UCP2 UCP3 UGT1A1 UGT1A10 UGT1A3 UGT1A4 UGT1A5 UGT1A6 UGT1A7 UGT1A8 UGT1A9 UMOD UNC13D UNG UQCRC2 USF1 USH1C USH1G USH2A VAMP2 VAPB VAV1 VCAM1 VCL VCP VDR VEGFA VHL VIM VIPAS39 VKORC1 VPS13B VPS53 VRK1 VSX2 VTN VWF WDR35 WDR45 WDR62 WDR72 WFS1 WHRN WNK1 WNK4 WNT1 WNT5A WRAP73 WRN WT1 XBP1 XDH XIAP XPA XPC XRCC4 XYLT1 YARS1 YARS2 YIPF5 ZAP70 ZBTB17 ZBTB24 ZEB2 ZFP57 ZFYVE26 ZIC2 ZMPSTE24
